Paper: PMC6181390
Source: Rummagene, which extracts columns of genes from supplementary tables. Genes are given as human symbols even where the study used another organism, and not in the table's order.

Column: pone.0205576.s003.docx-0-ADG
Caption: from the association studies conducted for D1, D2, D3, D1D2D3 and the meta-analysis results (**S2 Table**)  Pearson’s product-moment correlation for p values of the common markers in D1, D2, D3, D1D2D3 GWAS output and MA output.All significant at p < 0.05, except for the ones marked as ns = not significant.(DOCX)  Click here for additional data file
Genes (5): DIO3, SIRPA, PITX1, CDC123, DIO2
